Gene lists read by software from the paper's tables and supplementary files (Rummagene). Names were converted to human gene symbols, whatever the organism studied; row order is not kept.

Genes (12): MT-ATP8 MT-CO1 MT-CO2 MT-CO3 MT-CYB MT-ND1 MT-ND2 MT-ND3 MT-ND4 MT-ND4L MT-ND5 MT-ND6
Column: DataSheet1.pdf-2-Unnamed_0

Paper: PMC11966489
